Paper: PMC12546772
Gene lists read by software from the paper's tables and supplementary files (Rummagene). Names were converted to human gene symbols, whatever the organism studied; row order is not kept.

Column: mmc1.xlsx-Sheet1-Table_S1_Cancer_signature_gene_panel
Genes (58): AKT1, AKT2, AKT3, ALK, APC, ARAF, BRAF, CDK4, CDKN2A, CTNNB1, DDR2, EGFR, EIF1AX, ERBB2, ERBB3, ESR1, EZH2, FBXW7, FGFR1, FGFR2, FGFR3, FOXL2, GNA11, GNAQ, GNAS, HRAS, IDH1, IDH2, JAK2, JAK3, KEAP1, KIT, KNSTRN, KRAS, MAP2K1, MET, MTOR, MYD88, NFE2L2, NOTCH1, NRAS, OXA1L, PDGFRA, PIK3CA, POLD1, POLE, PTEN, RAC1, RAF1, RET, RHOA, RIT1, RNF43, ROS1, SF3B1, SMAD4, STK11, TP53

Column: mmc2.xlsx-Blad1-Table_S2_Gene_expression_profile_associated_with_sensitivity_or_resistance_per_OV
Genes (530): ABHD14A, ABITRAM, ACIN1, ACOT4, ACSL1, ACTR8, ADAM23, ADCY3, AGTPBP1, AJM1, AKIRIN2, ALG9, ALOX12B, ANKRD10, ANKRD36B, ANKZF1, ANO8, ANXA2R, APOO, ARF6, ARFGEF3, ARHGAP45, ARHGEF38, ARHGEF39, ARID4B, ARL2BP, ARMC10, ARRB2, ARRDC2, ARSB, ARVCF, ARX, ASB1, ASRGL1, ASXL1, ATAD2, ATF7, ATG9B, ATP2C2, ATP6V0E2, ATP6V1C2, BACH2, BCAN, BEX5, BLM, BMI1, BRWD3, C11orf21, C19orf25, C1QL3, C21orf58, C22orf39, C2orf69, CA8, CACNA1D, CAPN1, CARD8, CARMIL3, CASP2, CBX5, CCDC163, CCDC171, CCDC180, CCDC192, CCDC88C, CCNA2, CCSAP, CCSER2, CDADC1, CDC42EP3, CDC45, CDKN1B, CDKN2C, CENPL, CENPM, CENPN, CENPP, CENPU, CEP192, CEP250, CEP57L1, CEP76, CEP95, CES1, CFAP161, CFAP97, CGAS, CHAF1A, CHML, CHST3, CIMIP2C, CMC4, CNTLN, COX16, COX20, COXFA4L2, CPAP, CREB3L2, CRISPLD2, CSGALNACT2, CT55, CTU1, CWC25, CWC27, CYBB, CYREN, DAPK1, DAPP1, DARS1, DCK, DDX11, DDX3Y, DEPDC1, DEPDC4, DHCR7, DHFR, DIAPH3, DIDO1, DLX6, DNAJA4, DNAJC15, DNASE1L2, DNMT1, DOCK9, DPY30, DRC8, DSCC1, DUSP7, E2F7, EBPL, ELF4, EMB, EMC1, EMP1, EN2, EPOR, EPPK1, ERAP2, ERG28, ERICH6, ESYT2, ETV4, EVX1, EXOSC6, FAAH, FAM110C, FAM120C, FAM228B, FANCB, FANCG, FBXO8, FGFR1OP2, FKBP14, FNDC3B, FNIP1, FOXD1, FOXD4, FOXN2, FOXO1, FOXO3, FOXRED2, FRY, FXYD5, G2E3, GADD45B, GAREM1, GBP2, GEMIN2, GIGYF1, GIN1, GJC3, GNAI1, GOLGA8S, GPIHBP1, GRAMD2B, GRB10, GRHL3, GSE1, GTSE1, H2AZ2, H2BC3, H4C13, HACE1, HIC2, HIVEP2, HMGB1, HMGN2, HNRNPA3, HOXB2, HOXB3, HOXB4, HOXB6, HOXB7, HOXB9, HOXC10, HOXC4, HP1BP3, HPSE, HSBP1, HSF2, IBA57, IDS, IFT80, IGF2, IKZF3, IL17RB, IL23A, ING1, IQGAP3, ISCA2, IYD, JAKMIP3, JARID2, KBTBD2, KBTBD7, KCNC2, KCNH7, KCTD12, KDM3A, KGD4, KHNYN, KIAA0513, KIF14, KIF7, KLF5, KLHDC7A, KLHL3, KLRF1, KMT2E, KRI1, KSR2, LANCL3, LATS2, LIMS3, LIN54, LIPE, LIPT1, LIX1L, LMF1, LMNB2, LOXL3, LRIF1, LRIG2, LRP2BP, LRRC32, LRRC37A, LRRFIP1, LRRIQ4, LSM5, LYPD5, MAD2L1, MAF, MAFB, MAN1C1, MAP3K3, MAP3K9, MARVELD1, MBIP, MBLAC2, MCAM, MCF2L, MCM10, MCM5, MCOLN2, MCUB, MDC1, MEA1, MED12L, MEGF6, MEGF9, MEI4, MEIS2, MELK, METTL9, MEX3D, MICAL2, MICB, MID2, MIS18A, MIS18BP1, MIX23, MKI67, MMD, MMP17, MOSPD2, MRPL57, MSANTD2, MSL2, MTCP1, MTRF1L, MTURN, MYH11, MYLK4, MYO18A, MYO9B, MYRIP, MZT1, NBPF12, NBPF26, NCR3LG1, NEK4, NET1, NOS1AP, NR2C1, NR4A3, NSD3, NT5E, NXPH4, OBI1, OPA3, OSR1, OTUD5, OVOL1, PADI1, PAN2, PAN3, PANO1, PARP4, PASK, PAX3, PAX6, PAXBP1, PCNT, PCOLCE, PDE6A, PHLPP2, PHTF2, PIGA, PIMREG, PITX2, PKN3, PKNOX1, PLCB2, PLIN2, POC1A, POLR2J2, POLR2J3, POU2F2, PPP1R10, PPP1R3D, PPP1R3E, PRDM2, PRKCA, PROM2, PROSER3, PRR12, PRSS27, PSD4, PTGR3, PXYLP1, QKI, RAB34, RABGAP1, RAD51C, RANBP9, RASA1, RASD1, RB1, RBFOX2, RBSN, RCBTB1, RCN3, RECQL4, RGMB, RGP1, RIBC2, RNASEH2B, RNF125, RNF138, RNF168, RNF24, RNF38, RNMT, ROCK2, RP1L1, RPGRIP1L, RPS6KA5, RRM2, RTKN2, RUNX1, RWDD4, SAMD4A, SAMD5, SAP30, SASH1, SATB2, SBSPON, SCNN1A, SEMA3A, SEMA3G, SERTAD4, SGK3, SGO1, SGTB, SH3PXD2A, SIGLEC15, SIM2, SIX2, SKA1, SKA3, SKAP1, SKI, SLC10A4, SLC11A1, SLC12A2, SLC16A13, SLC16A7, SLC25A4, SLC25A51, SLC26A8, SLC38A1, SLC8A1, SLITRK6, SOX4, SPAG9, SPATA24, SPATA25, SPATA9, SPC25, SPEN, SPIB, SPRED2, SRGAP2, SRPK3, SRRM1, SSBP2, SSH2, ST6GALNAC2, STAC3, STAM, STEAP4, STK32B, STKLD1, STMN1, STPG4, STX2, SUCO, SWSAP1, TAF9B, TAS2R60, TBC1D8, TCAF2, TCEAL1, TCF19, TCF3, TCFL5, TDRD12, TEAD1, TENM2, TERF1, TES, TFDP1, THAP7, THOP1, TMC6, TMED10, TMEM121B, TMEM145, TMEM185B, TMEM243, TMEM43, TMSB15B, TOP3A, TOX, TP53BP2, TPBG, TRAM2, TREX1, TRIM41, TRMO, TSHZ1, TSLIG1, TSLIG2, TSNARE1, TSPYL4, TUBA3E, TUBG1, TULP3, TXNDC16, UBE2D4, UBXN4, UHRF1, USP12, USP48, USP54, UTP11, VANGL1, VASH2, VAV1, VEZF1, VHL, VRK1, VSIR, WAC, WDFY2, WDR19, YEATS2, YOD1, ZBTB39, ZBTB43, ZC3H11A, ZDHHC11, ZFP90, ZGRF1, ZKSCAN3, ZKSCAN8, ZMYM2, ZMYND8, ZNF107, ZNF112, ZNF114, ZNF121, ZNF155, ZNF175, ZNF19, ZNF225, ZNF23, ZNF273, ZNF292, ZNF318, ZNF445, ZNF473, ZNF516, ZNF621, ZNF783, ZNF785, ZSCAN9, ZSWIM6, ZXDA, ZXDB

Column: mmc2.xlsx-Blad1-Unnamed_1
Genes (85): ABCB1, ACMSD, ACOX2, ACSBG2, ACSL6, ALDH8A1, AMBP, ANO2, CCL2, CCL24, CD80, CDH11, CEACAM16, CLEC18B, CLUL1, CNDP1, CRYAB, CSF1R, CTAGE9, CYTIP, DAND5, EGFL6, ERMN, F11, FABP7, FAM217A, FKBP1B, FYB2, GJB1, GLYATL2, GOLGA8H, GPHA2, H1-1, HAAO, HEPACAM2, HLA-DMB, HLA-DOB, HLA-DPB1, HPGDS, HPN, HSD17B3, HSPB8, HYAL4, IFNK, IGF1, ITLN1, KRT32, LHFPL4, LHFPL7, LIX1, LRMDA, M1AP, METTL21C, MSI1, MSMB, MYBPC1, NCKAP1L, NUDT2, OR1J2, PANX3, PAPPA, PDE6B, PGLYRP1, PLPP4, PRTG, PTGIS, RBP1, RECK, REG1A, REG3A, RGN, RGS9, SCGN, SCTR, SEPTIN4, SLC22A3, SLC9B1, SPACDR, TEX11, TMEM150B, TMEM236, TP53AIP1, TRIM50, UNC5CL, VSTM5

Column: mmc2.xlsx-Blad1-Unnamed_2
Genes (206): ADA2, ADAMTS10, ADAMTS14, ADCY1, AGBL4, AGTR1, AIM2, ALPK3, ANKRD53, ANO4, ANTXR1, APBA2, AR, ARHGEF26, ARL9, ARMCX2, ASF1A, ATOH8, B4GALNT4, BEND5, BEX4, BHLHE41, BRINP1, C11orf96, C1orf87, C3orf62, C8orf48, CADM4, CALHM3, CBS, CCDC62, CCND2, CDH2, CDHR1, CEACAM3, CEACAM7, CENPVL2, CERS4, CFAP46, CFAP74, CIMAP1D, CIRBP, CLXN, CNKSR2, CNTF, CNTN3, CPAMD8, CSF3, CWH43, CXCL6, CXCL9, CYRIA, DDX25, DISP3, DMRTA2, DNAH11, DRC11, DSC3, DYSF, ECEL1, EIF4E1B, ELMOD1, EPB41L3, FCRL3, FGF2, FGFR1, FNDC1, FOXE1, FRMD3, FSTL1, GABRQ, GAMT, GAPDHS, GBP7, GHSR, GNG11, GPX3, GRIA2, GRM5, GRM6, H1-6, HLA-G, HRK, HS3ST2, HS6ST2, HYDIN, ID3, IL36R, INA, KCNS3, KIF26A, KLHL34, KLK13, KRTAP1-1, KRTAP10-2, LAYN, LDHC, LGI3, LRRC63, LYPD6B, MAB21L1, MAPK10, MEDAG, MICU3, MOCS1, MPO, NAP1L3, NBEA, NCCRP1, NCF2, NKAIN3, NKD1, NPIPA3, NPTX2, NPY1R, NR1H4, NRCAM, NRG1, NRXN3, NUAK2, NUP210L, OXTR, PKLR, PLA2G1B, PLXDC2, POLB, PPBP, PPP1R14A, PRKN, PTGFR, PTPN13, PTPRS, RADIL, RCBTB2, REEP6, RFTN1, RNF144B, RNF150, RNF180, RNF19A, SCAND3, SEPTIN5, SFRP1, SHBG, SLC17A4, SLC22A17, SLC25A52, SLC26A5, SLC31A2, SLIT3, SLPI, SMIM10, SMO, SMOC1, SMOC2, SORCS2, ST7L, SYN3, TBX18, TBX3, TBXT, TCF4, TEKT1, TFAP2C, TGM4, TIMP3, TIPE2, TLE2, TMEM255B, TMEM47, TMEM88, TNFSF11, TNFSF8, TRIM29, TRIM71, TRMT9B, TSPAN6, TUSC3, UBD, UCHL1, VAX1, VTCN1, XKR6, YPEL4, ZDBF2, ZFP82, ZFP92, ZFR2, ZIK1, ZKSCAN7, ZNF208, ZNF254, ZNF322, ZNF418, ZNF518B, ZNF529, ZNF582, ZNF596, ZNF625, ZNF660, ZNF675, ZNF732, ZNF793, ZNF879, ZSCAN23, ZYG11A

Column: mmc2.xlsx-Blad1-Unnamed_3
Genes (226): ABLIM3, ACP6, ADAP2, ADCY10, AEBP1, AGPAT2, AKR1E2, ANKRD20A1, ANKRD22, ANTXR2, ARHGAP11B, ATG10, BEST2, BOLA1, C16orf86, C19orf33, CA14, CACNA2D4, CACNB4, CALB2, CAPG, CCDC110, CCDC142, CCM2L, CDAN1, CDC42EP2, CEACAM1, CEMIP, CEND1, CENPV, CEP72, CHRNA3, CISD3, CISH, CKLF, CKMT1A, CLK3, CTDSPL2, DLL4, DUSP28, DUSP6, DUT, EHBP1L1, EHD2, ELN, ELOVL6, EMP3, ENTPD2, ESAM, FA2H, FAAP24, FAH, FAM219B, FAM24B, FBN1, FERMT3, FHL2, FOXA3, FUT8, FZD5, GABARAPL1, GJA4, GLI1, GLUD2, GPRC5A, GRIK5, GSR, GSTO2, GSTT2B, GSTZ1, H2AC11, H2AC14, H2BC14, HAS3, HCLS1, HDHD3, HSD17B13, IAH1, IL1RAPL1, IL34, IQCJ, IQCJ-SCHIP1, IRF8, ITGA10, ITGA2B, ITPRID2, JMJD7-PLA2G4B, KCNV2, KCTD19, KLF6, KLK8, KNSTRN, KPNA7, KRTCAP3, LBX2, LETM2, LGALS1, LGALS13, LOXL1, LPCAT4, LPIN2, LRP8, LRRC28, LSM11, LURAP1L, MALSU1, MAP2, MED28, METTL22, MIEN1, MIOX, MLPH, MRM1, MRPS15, MSANTD3, MSRB2, MSS51, MTMR11, MVD, MYCBPAP, MYO15B, MYO7A, NAGS, NDUFA1, NEDD8, NIPA1, NIT1, NME4, NPC1, NPSR1, NTS, NTSR1, NYAP1, OPLAH, OR52I1, ORAI3, OSMR, OXLD1, PAK1, PANK4, PAXX, PCGF3, PCLAF, PEAK1, PFKP, PGAP4, PIH1D1, PIM1, PIP4P2, PMP22, POLE4, POLM, POLR2H, POU5F1, PPM1J, PPM1N, PPP1R35, PRELID3A, PRG2, PROCA1, PRPH, PRR23D1, PRSS53, PRSS8, PTPRH, QPCTL, RDH13, RFX8, RGS19, RHBG, RHOXF2, RLBP1, RLN1, RPA3, RRAGA, RRAS, SAXO5, SCN2A, SEC16B, SELENOH, SELENOW, SEMA4B, SENP7, SEPTIN1, SEPTIN4, SERF2, SH3KBP1, SIGLEC10, SLC13A3, SLC26A9, SLC30A4, SLC39A10, SLC43A3, SMIM24, SPATS2, SPRY1, SPSB2, SSC4D, STARD10, STAT4, STN1, TANC1, TBC1D1, TBX6, THOC6, TIMD4, TINAGL1, TMC6, TMEM17, TMEM278, TMEM61, TNFSF12, TNIP2, TOX3, TRIM47, TRNAU1AP, TTC39B, TXN, UNC13D, UPP1, UQCC3, USP53, WDR45B, ZFYVE19, ZNF222, ZNF511

Column: mmc2.xlsx-Blad1-Unnamed_4
Genes (227): A1CF, ADAM11, ADAMTS13, ADAMTSL2, ADAP2, ADORA1, AHDC1, AKR1C8, AOC3, APOE, ARHGAP27, ARHGAP33, ARHGEF25, ARID3B, ARPIN-AP3S2, B3GAT3, BACC1, BCL2L10, BOK, BOLA1, C2orf66, C2orf78, C3orf18, C5orf52, CASTOR1, CCDC116, CCDC24, CCDC57, CCM2L, CELF3, CEND1, CENPT, CENPVL1, CERCAM, CGB7, CLEC18A, COL1A1, COL4A1, CRYBG2, CSF2RA, CSF3R, CSMD2, CSRNP3, CXorf49, CYP2D7, CYTH4, DAO, DENND3, EDAR, ELN, ELOVL3, ERCC1, EREG, ETNPPL, F10, F13A1, FAM156A, FAM167B, FAM86B1, FBXL20, FGFRL1, GABRD, GAL3ST1, GALK1, GJB3, GJB7, GLI1, GLI2, GLI4, GLIPR1L1, GOLGA6B, GPM6A, GRIK5, GRIN2C, H2AC25, HCST, HEATR9, HIPK4, HPCAL1, HSD17B13, HTRA4, IL20, IL20RB, INKA1, INO80B, IQCJ-SCHIP1, ITIH2, ITPRIPL1, KCNV2, KCP, KCTD19, KLHL4, KLRC2, KLRC3, KRT17, KRT222, LAMA5, LARGE2, LETM2, LGALS13, LIN37, LMTK3, LRRC8A, LTBP4, LYRM9, MAGEB17, MAP1LC3A, MCOLN3, MED28, MEOX2, MESP2, MMP11, MROH6, MSS51, MSTN, MXRA8, MYCBPAP, MYO15B, MYO7A, MZF1, NAV3, NFATC4, NGEF, NICOL1, NKPD1, NME4, NTF4, NUMBL, NUTM2A, OBP2B, OLAH, OPLAH, OR4F3, OTOGL, OTOP2, PAK3, PCED1A, PDE6G, PDLIM3, PDLIM7, PGAP6, PGBDF, PHYHIP, PKD1L2, PLA2G4E, PLAUR, PLCH2, PLPPR3, PPP1R35, PRG2, PTPRC, RCE1, RECQL5, RFX8, RHBDL1, RHBG, RHOF, RHPN1, RLN1, RLN2, ROGDI, RPS26, RSPH6A, S100B, SCRT1, SCX, SELL, SEPTIN1, SEPTIN12, SEPTIN4, SH3GLB2, SLC15A4, SLC16A11, SLC22A1, SLC22A15, SLC22A3, SLC43A3, SLC45A1, SLC47A1, SLC6A13, SLCO1A2, SNAI3, SPARCL1, SPATA20, SPHK1, SRPX, SSC4D, SSH3, ST3GAL1, STAB1, STK16, STRC, SUPT4H1, TAAR1, TAFA3, TAS2R46, TASL, TEX14, TEX19, TGFBR3L, THBS3, TMEM106A, TMEM234, TMEM278, TMEM53, TMEM74B, TMEM86B, TNFRSF14, TNNT2, TP53AIP1, TSSK6, TTLL10, TUBG2, UNC13D, UPK1A, USP17L2, WAS, WBP1, WDFY4, WDR45, ZBTB37, ZDHHC2, ZMAT5, ZNF213, ZNF251, ZNF469, ZNF583

Column: mmc2.xlsx-Blad1-Unnamed_5
Genes (232): ABHD3, ACTA2, ACYP2, ADAMTS6, AGR2, ALDH1A1, ANKRD46, ANTXR1, AP1S2, APOL6, AQP3, ARF4, ARL15, ARRDC4, ATF7IP2, ATP13A4, ATP5PF, AZI2, B3GALNT1, BCAT1, BCKDHB, BIVM-ERCC5, BMX, BTN3A2, C17orf78, C21orf91, C6orf62, CASP4, CCDC122, CCDC174, CCL20, CCNG1, CD164, CD274, CD47, CDC40, CEACAM7, CFTR, CHGB, CLIC4, CLIC6, CMC1, CMTM6, CNIH1, COG6, COMMD6, CRBN, CSF1, CSF3, CTDSPL, CTTNBP2, CYB5A, CYB5R4, CYP26B1, CYP8B1, DAPP1, DCUN1D3, DHRS3, DMAC2L, DNAJC28, DPH3, DYSF, ECHDC1, EIF2A, EIF4E3, EMC3, EPB41L3, ERAP2, ERICH5, ESCO1, F2RL2, FBXL3, FBXW10, FGD3, FRAT1, FRMD3, GASK1A, GATD3, GLRX, GNG10, GPX8, GUCY1A2, H2BC9, H3C7, H4C3, HMGN3, HP, HS6ST2, HSPA13, IFNAR1, IGDCC3, IQGAP2, ISY1-RAB43, ITGA9, ITPR1, JAGN1, KAT2B, KCND3, KIAA1586, KLHDC1, KLHDC2, LACC1, LPAR6, LYRM2, MAGI1, MED21, MEDAG, MEI4, MIB1, MICOS10, MICU2, MKRN2, MRPL39, MUC20, MYDGF, N4BP2L1, NANOS1, NCOA7, NDUFB6, NEFM, NMD3, NRIP1, NT5DC1, OGFRL1, OSTCP2, P3H2, PCCA, PDCL2, PDE5A, PELI1, PGCKA1, PIGR, PIGY, PLAAT4, PLCL2, PLET1, PLOD2, PROM1, PRP4K, PRR4, PRSS48, PSTPIP2, RAB4A, RAB5A, RABGGTB, RARS2, RASGRP3, RASSF5, RBX1, RCBTB2, RCHY1, RETREG1, RFXAP, RGPD6, RGS7BP, RIGI, RIPOR2, RNF138, RNF144B, RNF212B, ROR1, RPL15, RPL21, RRAGB, SELENOK, SEMA3F, SEMG1, SESN1, SETD9, SGK1, SHBG, SHH, SLC12A2, SLC22A23, SLC25A26, SLC26A2, SLC39A8, SLC4A4, SLCO2A1, SLPI, SMIM11, SNRK, SNRPF, SNTN, SRGAP3, SSPN, STXBP6, SULT4A1, SYNJ2BP, TAFA2, TENT5A, TENT5C, TGDS, TIMM9, TLE4, TM9SF2, TMEM181, TMEM47, TMX1, TNFAIP2, TNFSF10, TPH1, TPM4, TPT1, TRMT9B, TSPAN13, TTC39C, TTC6, TZMP1, UBA52, UBD, UBE2E1, UBE2J1, UBE2U, UFL1, USP16, USP6, VSIG2, WDR48, WSCD2, YBEY, ZBTB8B, ZNF184, ZNF197, ZNF277, ZNF322, ZNF430, ZNF554, ZNF557, ZNF670, ZNF77, ZNF791

Column: mmc2.xlsx-Blad1-Unnamed_6
Genes (72): ANO4, APBA2, ARL10, ARMCX1, ARMCX2, B4GALNT4, BHLHE41, BMP1, C17orf107, C6orf15, C8orf48, CASTOR2, CEACAM3, CELF4, CNKSR2, COL18A1, CTDSPL, CYYR1, DDX25, DGCR6, DNAJB9, DPF3, DRC11, DSC3, ENTPD3, FADS6, FIG4, FLG, FRMD6, GAMT, GPR15LG, GPX3, HES2, HSF5, IGSF6, ITIH4, KCNJ16, KLHL34, KLK15, KRTAP1-1, MOCS1, NDFIP2, NPY4R, NRG1, P2RY6, PDLIM4, PHLDB2, PHYHD1, PKLR, POLB, PPBP, PPP1R14A, RADIL, RARRES2, REEP6, SHBG, SLC35F3, SPON1, TDRP, TGM4, TMEM88, TNFAIP2, TRABD2B, TTR, TUSC3, TZMP1, VWDE, ZFP92, ZNF441, ZNF625, ZNF660, ZNF708

Column: mmc2.xlsx-Blad1-Unnamed_7
Genes (216): A2M, ABCA13, ABCB4, ABHD11, ABHD17C, ACSL3, ADAMTS16, AKR1C8, AKR1E2, ALPK1, AMHR2, ANKRD22, ANKUB1, AOC1, APIP, APOBEC1, ARHGAP11B, ARL6IP6, ASB4, ATG10, ATRAID, B3GNT2, B4GALT4, BTBD8, C11orf97, C12orf75, C17orf67, C1QTNF12, C4orf36, C5AR1, C5orf52, CABYR, CACNA1A, CACNB4, CALB1, CALML6, CAPSL, CCDC142, CCNB2, CD163L1, CD69, CDC25C, CELF6, CEND1, CHN1, CHRNA3, CHST5, CIB2, CLDN6, CMC2, COL24A1, CPEB1, CRABP2, CSF3R, CTDSPL2, CTNNA3, CXorf49, CYTH4, DAO, DAW1, DCN, DMC1, DRC9, EFHB, EFHC2, EMX1, ETNPPL, F13A1, FAAP24, FAM169A, FAM24B, FASTKD3, FES, FEZF1, FMO4, FUOM, GDF9, GFAP, GIMAP2, GLUD2, GMNC, GOLGA6B, GOLGA6C, GOLIM4, GP6, GPM6A, GPR158, H2BC26, HAS3, HCN1, HEATR9, HIGD1C, HMG20A, HOXA3, HOXA7, HOXC11, HOXC5, HOXC6, HPCA, HS3ST1, HSD17B3, IFI44L, IFNL1, IFT22, IFT70A, IL1RAPL1, IL20, IRAK3, IRF8, ITGA4, JMJD7-PLA2G4B, KANSL1L, KLHL23, KLHL41, KLK8, KLRG1, KNSTRN, KYNU, LASP1, LAX1, LEF1, LGALSL, LRRC36, LYSMD1, MAGEB17, MAP2, MAP3K19, MDK, MED28, METTL21A, METTL5, MFF, MPP2, MSANTD1, MYLK2, NCALD, NEMP2, NMB, NQO1, NSUN7, NUSAP1, NYAP1, OAS1, OBP2B, ODAD1, OLAH, OR4F3, OSGEPL1, OTOP2, PACRG, PAXX, PDE6G, PEX11A, PGAP4, PIR, PLN, PLXDC1, PLXNC1, POLR2J, POT1, PPFIA2, PRAP1, PRG2, PRRG4, PTMA, PTPDC1, RGS1, RGS19, RHBG, RIBC1, ROBO3, RPA3, RPGR, RUMY1, S100B, SCART1, SCN2A, SENP8, SEPTIN12, SEPTIN4, SERPINI2, SLC39A10, SLC43A3, SLC47A1, SLC6A13, SLC9A9, SNRPD2, SNUPN, SPOCK3, SPRY1, SRGAP2B, ST18, STAB2, STAG3, STX1B, SYNDIG1L, TAFA3, TBC1D1, TCF12, TDO2, THY1, TM4SF18, TOX3, TRPM8, TUBA3D, TXN, UNC80, UPK3A, USP53, UTS2, WDFY4, ZC2HC1C, ZIC5, ZNF232, ZNF341, ZNF438
